Paper: PMC11703355 (part 1 of 3)
Source: Rummagene, which extracts columns of genes from supplementary tables. Genes are given as human symbols even where the study used another organism, and not in the table's order.

Column: IEPI_A_2435244_SM8871.xlsx-Table_S1-Mono_Methylation
Genes (2385): AARS1, AARSD1, AATF, ABCA2, ABCB1, ABCB9, ABCC3, ABCE1, ABCF1, ABCF2, ABL1, ABL2, ABLIM1, ABRAXAS1, ACAD11, ACADVL, ACD, ACIN1, ACLY, ACP6, ACTA1, ACTA2, ACTB, ACTBL2, ACTC1, ACTG1, ACTG2, ACTL6A, ACTN2, ACTN4, ACTR2, ADAD1, ADAM33, ADAR, ADARB1, ADD3, ADGRG6, ADH4, ADNP, ADRA1A, ADRM1, AFAP1L1, AFAP1L2, AFDN, AGAP2, AGAP3, AGAP5, AGBL3, AGFG1, AGPS, AHCTF1, AHCY, AHNAK, AHNAK2, AHSA1, AHSG, AIF1, AJUBA, AKAP1, AKAP10, AKAP11, AKAP13, AKAP9, AKIRIN1, AKIRIN2, AKR1B1, AKR1B10, AKR1C1, AKR1C3, AKR1C4, AKT1, AKT1S1, AKTIP, ALB, ALDH18A1, ALDH1L1, ALDH3A2, ALDH4A1, ALDH6A1, ALDOA, ALDOB, ALDOC, ALG2, ALG9, ALYREF, AMOTL1, AMPD3, ANGEL2, ANGPTL7, ANKLE2, ANKRD11, ANKRD26, ANKRD27, ANKRD52, ANKS4B, ANKZF1, ANLN, ANO3, ANP32A, ANXA1, ANXA11, ANXA13, ANXA2, ANXA3, AOC1, AP1M1, AP1M2, AP3M1, AP3S1, AP4E1, APEH, APEX1, API5, APOH, APOL2, APPBP2, ARAP2, ARHGAP1, ARHGAP11A, ARHGAP12, ARHGAP17, ARHGAP21, ARHGAP22, ARHGAP23, ARHGAP27, ARHGAP31, ARHGAP42, ARHGAP44, ARHGDIA, ARHGEF16, ARHGEF19, ARHGEF2, ARID1A, ARID1B, ARL6IP4, ARPC1B, ARPC2, ARPC3, ARPP19, ASCC2, ASCC3, ASCL1, ASH1L, ASH2L, ASL, ASNS, ASPHD2, ATAD3A, ATAD3B, ATAD5, ATAT1, ATCAY, ATE1, ATG16L1, ATL2, ATL3, ATM, ATP1A1, ATP4A, ATP5F1B, ATP5MG, ATP6V1A, ATP6V1D, ATP8B1, ATP9B, ATR, ATRN, ATRX, ATXN2L, AVEN, AVIL, AVL9, B2M, BAG3, BAP1, BAZ1A, BAZ1B, BAZ2A, BBS2, BCAR3, BCHE, BCKDK, BCL3, BCLAF1, BDP1, BHMT, BICD1, BICRA, BIRC6, BLM, BLTP1, BLTP2, BLTP3B, BLVRA, BMS1, BOD1L1, BOP1, BPTF, BRCA2, BRD4, BRD9, BROX, BRPF1, BRWD1, BSN, BTBD9, BTF3, BTF3L4, BUD23, BYSL, C11orf58, C18orf21, C19orf47, C19orf53, C1D, C1QBP, C1orf116, C2CD3, C2CD4C, C3orf49, C4orf33, C5orf34, C6orf132, C8A, CABIN1, CAD, CALD1, CALM3, CALML3, CALR, CALU, CAMK2A, CAMK2B, CAMK2D, CAMK2G, CAMKMT, CAMSAP1, CAMSAP2, CAND2, CAP1, CAP2, CAPNS1, CAPRIN1, CAPZA1, CAPZA2, CAPZB, CARM1, CARMIL1, CARMIL2, CARS1, CASK, CASP10, CASP4, CASP7, CASP8AP2, CAST, CASZ1, CATSPER2, CATSPERB, CAVIN1, CBFA2T3, CBLL1, CBX1, CBX2, CBX3, CBX4, CBX5, CCAR2, CCDC138, CCDC150, CCDC18, CCDC34, CCDC39, CCDC47, CCDC73, CCDC8, CCDC85C, CCDC86, CCDC88A, CCL21, CCND1, CCNL1, CCNT1, CCSER2, CCT2, CCT4, CCT6A, CCT7, CCT8, CD2AP, CD302, CD7, CD72, CD74, CD9, CDC14A, CDC20, CDC23, CDC37L1, CDC42BPB, CDC42BPG, CDC42EP1, CDC42EP3, CDC42EP4, CDC5L, CDC73, CDCA2, CDCA3, CDCA5, CDH6, CDK11A, CDK11B, CDK17, CDK5, CDK6, CDK9, CDYL, CDYL2, CEACAM8, CEBPZ, CECR2, CELF2, CEP112, CEP131, CEP135, CEP164, CEP170, CEP20, CEP290, CEP350, CEP44, CEP57L1, CEP95, CERKL, CETN2, CFAP298, CFAP36, CFAP43, CFDP1, CFL1, CFL2, CFTR, CGAS, CHAF1A, CHAMP1, CHD1, CHD3, CHEK2, CHERP, CHMP2B, CHMP4B, CHST3, CIC, CILK1, CINP, CIRSR, CISD2, CKAP2, CKAP2L, CKAP4, CKAP5, CKLF, CLCN6, CLHC1, CLMN, CLPX, CLTA, CLTB, CLTC, CLUH, CMAS, CMBL, CMPK1, CMTR2, CNBP, CNGA1, CNN2, CNN3, CNNM2, CNOT10, CNOT12, CNTD1, CNTNAP1, CNTRL, CNTROB, COA3, COBLL1, COG1, COG2, COIL, COL11A2, COL27A1, COMMD3, COPG1, COPG2, COPS5, CORO2A, COX4I1, COXFA4, CPD, CPE, CPNE1, CPS1, CPSF4, CPT2, CRACD, CRACDL, CRAT, CREBBP, CRP, CRYBG1, CSNK1G3, CSNK2B, CSPP1, CTCF, CTDSPL2, CTNNA1, CTNNB1, CTPS1, CTPS2, CTSE, CTTN, CTTNBP2NL, CUL4B, CWC15, CWC22, CWC27, CXXC1, CYB5B, CYCS, CYP3A7, DAB2, DAB2IP, DAG1, DAPK3, DBNL, DBT, DCAF13, DCDC2, DCLRE1A, DCP2, DCST2, DCTN2, DCUN1D5, DDB2, DDHD1, DDHD2, DDN, DDR1, DDT, DDX1, DDX17, DDX20, DDX21, DDX24, DDX27, DDX31, DDX3X, DDX3Y, DDX41, DDX42, DDX49, DDX5, DDX50, DDX54, DDX60L, DEK, DENND2B, DENND4C, DENND6A, DEPDC1, DEPDC5, DERPC, DES, DHCR24, DHRS7, DHX15, DHX29, DHX33, DHX38, DHX57, DHX8, DHX9, DIAPH1, DIAPH3, DIDO1, DIMT1, DIS3, DIS3L2, DISC1, DLD, DLG3, DLG5, DLGAP5, DMAP1, DMRTA1, DMXL1, DMXL2, DNAAF4, DNAH1, DNAH10, DNAH11, DNAH12, DNAH2, DNAH3, DNAH6, DNAJB2, DNAJC1, DNAJC12, DNAJC17, DNAJC2, DNAJC21, DNAJC3, DNAJC6, DNAJC7, DNAJC9, DNM1L, DNMBP, DNMT1, DNTTIP2, DOCK2, DOCK6, DOCK7, DOCK9, DOK6, DOP1B, DPF2, DPM1, DPYD, DPYS, DRC9, DRD2, DSG2, DSP, DST, DSTYK, DTHD1, DTWD1, DTWD2, DUS3L, DUSP11, DUSP7, DYNC1LI1, DYNC1LI2, DYNC2H1, DYNC2I1, DYNC2I2, DZIP3, E2F1, EBF3, EBNA1BP2, EDC3, EDF1, EEF1A1, EEF1A2, EEF1B2, EEF1G, EEF2, EEFSEC, EFHD1, EFHD2, EFL1, EGFR, EGLN1, EHBP1L1, EHD2, EHD3, EHD4, EHMT1, EHMT2, EI24, EIF2A, EIF2AK2, EIF2AK4, EIF2B1, EIF2B3, EIF2S1, EIF2S2, EIF2S3, EIF3A, EIF3D, EIF3G, EIF3J, EIF3L, EIF3M, EIF4A1, EIF4A2, EIF4A3, EIF4B, EIF4ENIF1, EIF4G1, EIF4G2, EIF4G3, EIF4H, EIF5A, EIF5A2, EIF5AL1, ELAC2, ELAVL1, ELOA, ELP1, ELP3, ELP4, EMC3, EML5, ENO1, ENSA, ENTPD6, EOGT, EP300, EP400, EPB41, EPB41L1, EPB41L2, EPB41L3, EPB41L4B, EPC1, EPC2, EPHB6, EPHX1, EPN2, EPRS1, EPS15, EPX, ERBB3, ERCC5, ERCC6L, ERF, ERICH3, ESCO2, ESR1, ESS2, ESYT2, ETAA1, ETF1, ETFB, EVPL, EXD2, EXO1, EXOC3, EXOC6, EXOC6B, EXOC8, EXOSC10, EXPH5, EYA3, EZH1, EZH2, EZR, F3, FABP5, FAM111A, FAM111B, FAM114A1, FAM114A2, FAM117B, FAM193A, FAM228A, FAM50A, FAM50B, FANCD2, FANCE, FARSB, FAT4, FBN2, FBXL18, FBXO38, FEN1, FER1L5, FER1L6, FERMT3, FGD5, FGD6, FGF19, FH, FHOD1, FIGNL1, FILIP1, FIP1L1, FKBP3, FKBP8, FLII, FLNA, FLNB, FLNC, FLOT1, FLT1, FLYWCH2, FMNL1, FN1, FNDC11, FNDC3B, FOCAD, FOSL2, FRMD3, FRMD4A, FRMD5, FSAF1, FTSJ1, FTSJ3, FUS, FZD6, G3BP1, GAB2, GALNT2, GALNT6, GANAB, GAP43, GAPDH, GART, GAS2L3, GATAD2A, GATAD2B, GBA2, GBP6, GCFC2, GCN1, GDI1, GDI2, GDPD4, GEMIN2, GEMIN5, GGA1, GIGYF1, GIGYF2, GIPC1, GIT1, GJC1, GLB1, GLCCI1, GLE1, GLI3, GLUD1, GLUD2, GLYR1, GNL2, GNL3, GNL3L, GOLGA3, GOLGA5, GOLGB1, GOSR1, GOT2, GPALPP1, GPATCH1, GPATCH11, GPATCH2, GPATCH4, GPATCH8, GPBP1L1, GPD2, GPI, GPKOW, GPN1, GPX5, GRAMD1A, GRIN2A, GRM1, GSK3B, GSPT1, GSPT2, GSTP1, GTF2E1, GTF2E2, GTF2F2, GTF2H2, GTF2H2C, GTF2I, GTF3C2, GTF3C4, GTF3C5, GTPBP2, GTPBP4, GTSE1, GUCY2C, GYG2, H1-0, H1-1, H1-10, H1-2, H1-3, H1-4, H1-5, H1-8, H2AC1, H2AC12, H2AC14, H2AC17, H2AC18, H2AC20, H2AC21, H2AC25, H2AC6, H2AC7, H2AC8, H2AJ, H2AX, H2AZ1, H2AZ2, H2BC11, H2BC12, H2BC12L, H2BC13, H2BC14, H2BC15, H2BC17, H2BC18, H2BC21, H2BC26, H2BC4, H2BC5, H2BC9, H3-3A, H3-4, H3-5, H3C1, H3C14, H4C1, H4C16, HABP4, HADH, HARS1, HASPIN, HAUS1, HBA2, HBB, HCFC1, HDAC1, HDAC2, HDAC7, HDGFL2, HDLBP, HEATR5A, HEATR5B, HECA, HECW2, HELLS, HELZ, HELZ2, HEPHL1, HERC2, HINT1, HIPK3, HIVEP2, HJURP, HK1, HLA-A, HLA-B, HLA-C, HMGA1, HMGA2, HMGB1, HMGB3, HMGCL, HMGN1, HMGN5, HNRNPA1, HNRNPA1L2, HNRNPA2B1, HNRNPA3, HNRNPAB, HNRNPC, HNRNPCL1, HNRNPCL2, HNRNPCL3, HNRNPCL4, HNRNPD, HNRNPDL, HNRNPF, HNRNPH1, HNRNPH2, HNRNPH3, HNRNPK, HNRNPL, HNRNPM, HNRNPR, HNRNPU, HNRNPUL1, HPCAL1, HPRT1, HRAS, HS3ST5, HS6ST2, HSD11B1, HSDL2, HSF5, HSP90AA1, HSP90AB1, HSP90B1, HSPA1B, HSPA1L, HSPA2, HSPA4, HSPA4L, HSPA5, HSPA6, HSPA8, HSPA9, HSPD1, HSPE1, HSPH1, HTATSF1, HYCC1, IARS1, IARS2, IBTK, ID1, IDH1, IDH2, IDH3G, IFI16, IFIT2, IFRD2, IGF1R, IGF2BP1, IGF2BP2, IGF2BP3, IK, IL18RAP, IL26, IL6ST, ILF2, ILF3, ILK, ILKAP, IMMP2L, INCENP, INF2, INPP4A, INSR, INTS12, INTS7, IPO7, IPPK, IQGAP1, IQSEC1, IQSEC2, IRF3, IRF8, IRS1, IRS2, IRX3, ISYNA1, ITCH, ITGB3BP, ITIH3, ITIH4, ITPR1, ITPR2, ITPRID2, IWS1, JMJD1C, JMJD6, JPT1, JPT2, KANK2, KARS1, KAT2B, KAT6A, KATNIP, KAZN, KBTBD4, KCNK18, KCNQ2, KCTD3, KDM2B, KDM3B, KHDRBS1, KHDRBS2, KHDRBS3, KHNYN, KHSRP, KIAA1191, KIAA1217, KIAA1671, KIF14, KIF18A, KIF1B, KIF1C, KIF22, KIF26B, KIF27, KIF2A, KIF2B, KIF2C, KIF3B, KIF3C, KIFC1, KIN, KLC1, KLC2, KLC3, KLHL38, KMT2A, KMT2B, KMT2C, KMT2D, KNL1, KNOP1, KRABD2, KRCC1, KRR1, KRT1, KRT14, KRT15, KRT16, KRT17, KRT18, KRT19, KRT2, KRT3, KRT5, KRT6A, KRT6B, KRT6C, KRT7, KRT74, KRT75, KRT76, KRT79, KRT8, KRT84, KYAT3, L3HYPDH, LAD1, LAMA1, LAMA2, LAMA3, LAMP1, LARP1, LARP4, LARP4B, LAS1L, LASP1, LATS1, LBR, LCOR, LCP1, LDB1, LDB2, LDHA, LDHB, LDHC, LDLRAP1, LEKR1, LEMD2, LENG8, LEO1, LGALS8, LIAT1, LIG1, LIG3, LIG4, LIMA1, LIMCH1, LIMS1, LIN9, LLGL1, LLGL2, LMNA, LMO7, LMOD1, LONRF1, LPP, LRCH2, LRCH4, LRIF1, LRP1, LRRC40, LRRC42, LRRC59, LRRC7, LRRC8D, LRRCC1, LRRK1, LRTM3, LSM14A, LTBP4, LUZP1, LUZP2, LYST, LYVE1, MACF1, MACROH2A1, MADD, MAEA, MAGEA1, MAGEA4, MAGEA8, MAGED1, MAGI2, MAP10, MAP1S, MAP2, MAP2K4, MAP2K6, MAP3K15, MAP3K2, MAP3K20, MAP4, MAP4K4, MAPK7, MAPKBP1, MAPRE1, MAPT, MARCKS, MARCO, MAST1, MAST2, MAST4, MASTL, MATR3, MAX, MBD1, MCC, MCHR1, MCL1, MCM10, MCM3AP, MCM4, MCM6, MCM7, MCRS1, MCTP2, MDH1, MDN1, MECOM, MECP2, MED1, MED16, MED27, MED8, MEF2D, MEN1, MEPCE, MESD, METTL15, METTL2A, METTL2B, MFHAS1, MFSD6L, MGA, MIB2, MICAL2, MICALL1, MIDEAS, MIGA2, MINAR2, MINDY1, MINK1, MIPOL1, MIS18BP1, MKI67, MLLT10, MLLT3, MMP11, MON2, MORC2, MORC3, MORF4L2, MOV10, MPHOSPH10, MPHOSPH6, MPHOSPH8, MPHOSPH9, MPP1, MPP2, MPP7, MPRIP, MRNIP, MRPL30, MRPL35, MRPS30, MRPS5, MRS2, MRTFA, MRTFB, MSANTD4, MSH3, MSH6, MSL1, MSN, MSR1, MSRA, MTA1, MTA2, MTBP, MTCL1, MTDH, MTF1, MTF2, MTHFS, MTHFSD, MTO1, MTPAP, MTR, MTUS1, MTUS2, MTX3, MYB, MYBBP1A, MYCBP2, MYG1, MYH10, MYH11, MYH14, MYH4, MYH9, MYLK, MYO18A, MYO1A, MYO1B, MYO1C, MYO1D, MYO1G, MYO5A, MYOCD, MYOF, N4BP2L2, NAA15, NAA16, NAA25, NAA30, NACA, NACAD, NAPEPLD, NASP, NAT10, NAV1, NAV2, NBEAL1, NBN, NCAPG, NCAPH, NCBP1, NCBP2, NCBP3, NCKAP5L, NCOA2, NCOA3, NCOR1, NDC80, NDST3, NDUFAB1, NDUFB3, NDUFB7, NDUFS1, NDUFS2, NDUFV3, NEB, NEBL, NECAP1, NECAP2, NEFM, NEK1, NEK4, NELFA, NETO1, NETO2, NEU3, NF1, NFASC, NFATC2IP, NFIB, NFRKB, NFX1, NGLY1, NHS, NHSL1, NHSL2, NHSL3, NIBAN2, NIFK, NIPBL, NIPSNAP3A, NKAPD1, NKRF, NKTR, NLRC4, NME1, NME1-NME2, NME2, NME3, NNT, NOB1, NOL11, NOL6, NOL7, NOL8, NOL9, NOLC1, NONO, NOP14, NOP2, NOP56, NOS3, NPM1, NR2F1, NR2F2, NRAS, NRCAM, NRDE2, NRIP1, NSD1, NSD2, NSD3, NSFL1C, NSRP1, NSUN5, NT5C1B, NT5C3B, NUBPL, NUCKS1, NUCLEOLIN, NUDC, NUDT10, NUDT11, NUDT21, NUDT4, NUDT5, NUFIP2, NUMA1, NUMB, NUP107, NUP153, NUP160, NUP205, NUP214, NUP50, NUP98, NUSAP1, NXF1, NXF2, NYNRIN, OAS3, OBI1, OBSL1, ODAD2, ODR4, OLA1, OR1A1, OR1I1, ORC1, ORC4, OSBPL10, OSBPL11, OSBPL1A, OSER1, OSTM1, OTUD4, OVOL2, OXSR1, P2RX5, P4HB, PA2G4, PABIR1, PABIR2, PABPC1, PABPC3, PABPC4, PACRGL, PAF1, PAGR1, PAK4, PAN3, PAPOLG, PARD3, PARD3B, PARG, PARP1, PARP14, PARPBP, PARVA, PATJ, PATZ1, PAWR, PAXBP1, PBRM1, PBXIP1, PCDHB5, PCID2, PCLAF, PCNP, PDAP1, PDCD11, PDCD6IP, PDE4B, PDE4C, PDE4D, PDGFRA, PDHA1, PDHX, PDIA3, PDIA6, PDLIM1, PDLIM7, PDS5B, PDXDC1, PEA15, PELO, PEX16, PEX2, PFDN1, PFKM, PFKP, PFN1, PGAM1, PGAM2, PGAM4, PGBD4, PGK1, PGM2L1, PGR, PHACTR2, PHACTR4, PHB1, PHB2, PHF10, PHF19, PHF20L1, PHF3, PHF6, PHF8, PHKG1, PHLDA3, PHLDB2, PHLPP2, PHRF1, PI4K2A, PIEZO2, PIK3C2A, PIK3C3, PIK3CB, PIKFYVE, PINX1, PIP4K2A, PIP4K2B, PIP4K2C, PIP5K1A, PITPNB, PJA2, PKLR, PKMYT1, PKN2, PKP1, PKP2, PKP4, PLCE1, PLCH1, PLD1, PLD2, PLEC, PLEKHA1, PLEKHA6, PLEKHG3, PLEKHH2, PLEKHN1, PLIN4, PLK1, PLK2, PLS3, PML, PMS1, PNN, PNPT1, POC1B, POF1B, POGK, POLA1, POLD3, POLDIP3, POLI, POLR1A, POLR1B, POLR1E, POLR2A, POLR2B, POLR3A, POLR3B, POLR3E, POLRMT, POM121, POM121C, POP4, POP7, POR, POT1, POTEE, POTEF, POTEI, POTEJ, POU5F1, PPARGC1A, PPAT, PPFIBP1, PPIA, PPIAL4A, PPIAL4C, PPIAL4D, PPIAL4E, PPIAL4F, PPIAL4G, PPIB, PPIC, PPID, PPIE, PPIF, PPIL4, PPIP5K2, PPM1D, PPM1G, PPP1CA, PPP1CC, PPP1R10, PPP1R12A, PPP1R13B, PPP1R13L, PPP1R14A, PPP1R14B, PPP1R14C, PPP1R1B, PPP1R21, PPP1R26, PPP1R36, PPP1R8, PPP2R3A, PPP4R3A, PPWD1, PQBP1, PRAMEF15, PRAMEF4, PRAMEF5, PRAMEF6, PRCC, PRDX1, PRDX2, PRDX4, PRDX6, PRKAG1, PRKAG2, PRKAR2A, PRKCSH, PRKDC, PRKRIP1, PRLR, PRMT6, PRMT7, PROCA1, PRP4K, PRPF3, PRPF31, PRPF38A, PRPF6, PRPF8, PRPS2, PRR11, PRR12, PRR14L, PRR3, PRR30, PRRC1, PRRC2A, PRRC2C, PRUNE2, PSAT1, PSD, PSIP1, PSMA1, PSMA6, PSMA7, PSMA8, PSMC4, PSMD11, PSMD3, PSME3, PSMG1, PSPC1, PSPH, PTGES3, PTGR3, PTPRE, PUF60, PUM1, PUM3, PURA, PURB, PURG, PUS7L, PWP2, PXK, QARS1, QDPR, QRFPR, QRICH1, QSER1, QTRT2, R3HDM2, RAB11A, RAB11B, RAB11FIP1, RAB11FIP2, RAB11FIP5, RAB37, RAB3IP, RAB41, RABL3, RAC1, RAC2, RACGAP1, RACK1, RAD50, RAD54B, RAD9A, RADX, RAE1, RAF1, RAI1, RALGAPA1, RALGAPA2, RALGAPB, RALGPS2, RALY, RAN, RANBP1, RANBP2, RANGAP1, RAPH1, RASAL1, RASAL2, RASSF4, RAVER1, RB1, RBBP6, RBBP7, RBM10, RBM12, RBM15, RBM17, RBM19, RBM20, RBM22, RBM25, RBM26, RBM27, RBM28, RBM33, RBM39, RBM5, RBM6, RBM7, RBMX, RBMXL1, RC3H2, RCC2, RCN1, RDH8, RDX, RECQL, RECQL4, RECQL5, REEP3, RELA, REPS1, RESF1, REV3L, REXO1, REXO4, RFC1, RFC4, RFWD3, RFX5, RGL1, RGPD1, RGPD2, RGPD3, RGPD4, RGPD6, RGPD8, RGS1, RGS11, RHBDF2, RHOA, RHOC, RHPN2, RIBC1, RIC1, RICTOR, RIF1, RIMS2, RIOK1, RIOK2, RIOX1, RIOX2, RIPK2, RLF, RMDN2, RMP64, RNASE13, RNASEH2A, RNF123, RNF169, RNF20, RNF213, RNF214, RNF216, RNF40, RNMT, RNPC3, RNPS1, RO60, ROCK2, RPA1, RPL10, RPL10L, RPL13, RPL13A, RPL14, RPL17, RPL18A, RPL19, RPL21, RPL22, RPL24, RPL26, RPL26L1, RPL27A, RPL28, RPL29, RPL3, RPL30, RPL31, RPL32, RPL35A, RPL36A, RPL36AL, RPL37, RPL37A, RPL3L, RPL4, RPL5, RPL6, RPL7, RPL7L1, RPL8, RPLP0, RPLP1, RPLP2, RPS10, RPS11, RPS12, RPS16, RPS17, RPS2, RPS21, RPS25, RPS26, RPS27, RPS27A, RPS29, RPS3A, RPS4X, RPS4Y1, RPS4Y2, RPS6, RPS7, RPS9, RPSA, RPTN, RRAGC, RRBP1, RRP12, RRP1B, RRP7A, RSL1D1, RTCA, RTF1, RTRAF, RUFY1, RXFP2, RXRG, RYBP, RYK, RYR1, RYR2, S100A6, SACK1B, SACK1D, SACK1G, SACK1H, SACM1L, SACS, SAFB, SAFB2, SALL1, SALL3, SAMD1, SAMD15, SAMD4B, SAMD9, SAMD9L, SAMM50, SAP30L, SARNP, SART1, SART3, SAXO6, SBF1, SBF2, SCAF1, SCAF11, SCAMP1, SCAP, SCCPDH, SCEL, SCFD1, SCIN, SCLY, SCMH1, SCML2, SCN7A, SCRIB, SDE2, SDHA, SDS, SDSL, SEC23IP, SEC31A, SEC31B, SEH1L, SELENOS, SEMA3D, SEMG2, SENP1, SENP3, SENP6, SENP7, SEPTIN10, SEPTIN3, SEPTIN5, SEPTIN9, SERBP1, SERPINB12, SERPINB7, SERPINB8, SERPINE2, SERPINF1, SERPINH1, SET, SETBP1, SETD1B, SETD2, SETDB1, SETDB2, SETMAR, SETSIP, SETX, SF3A3, SF3B1, SF3B2, SFPQ, SGPL1, SH2D4A, SH3BP1, SH3BP4, SH3D19, SH3GL1, SH3GLB2, SH3KBP1, SH3PXD2A, SH3PXD2B, SHMT2, SHROOM3, SHTN1, SIL1, SIN3A, SIPA1L1, SIPA1L3, SKIC3, SKIDA1, SKIL, SLAIN1, SLAIN2, SLC10A2, SLC12A1, SLC12A2, SLC12A4, SLC16A1, SLC20A2, SLC25A1, SLC25A12, SLC25A13, SLC25A3, SLC25A4, SLC25A5, SLC25A6, SLC28A2, SLC38A2, SLC41A3, SLC45A4, SLC4A2, SLC4A7, SLC5A11, SLC6A14, SLF1, SLFN5, SLITRK4, SLK, SLTM, SMAD7, SMARCA4, SMARCAL1, SMARCC2, SMARCD1, SMARCE1, SMC1A, SMC2, SMC3, SMC4, SMG1, SMG8, SMG9, SMN1, SMTN, SMTNL2, SMYD2, SNAPC5, SNCG, SND1, SNRNP200, SNRNP40, SNRNP70, SNRPA1, SNRPD3, SNRPE, SNRPN, SNTB2, SNU13, SNX14, SNX4, SNX5, SNX7, SNX8, SNX9, SOCS7, SOD2, SORCS1, SOS1, SOS2, SOWAHC, SOWAHD, SP100, SPAG1, SPAG17, SPAG7, SPAG9, SPART, SPAST, SPATA2, SPATS2L, SPEN, SPG11, SPIN1, SPIN2A, SPIN2B, SPIN3, SPRED1, SPRR1A, SPRY2, SPTAN1, SPTLC1, SPTLC2, SPTLC3, SPTY2D1, SRCAP, SRCIN1, SREBF1, SRP14, SRP54, SRPRA, SRR, SRRM2, SRSF10, SRSF12, SRSF2, SRSF5, SRSF8, SSB, SSBP1, SSH1, SSH3, SSRP1, SSX3, SSX5, SSX7, ST14, ST18, ST6GALNAC1, STAG1, STAT1, STEEP1, STIM2, STIP1, STK39, STMN1, STOML3, STRBP, STRIP1, STUB1, STX16, STX2, STXBP2, STXBP3, STXBP5, STYXL2, SUB1, SUCLG2, SUGP1, SUGP2, SUMO1, SUMO2, SUMO3, SUMO4, SUPT16H, SUPT20HL1, SUV39H1, SUV39H2, SUZ12, SVIL, SYDE2, SYMPK, SYNCRIP, SYNE1, SYNE2, SYNGAP1, SYNJ1, SYNM, SYNPO, SZRD1, TAAR1, TAB3, TACC1, TADA3, TAF15, TAF6, TAF8, TAF9, TAMM41, TANC1, TARDBP, TASOR, TASOR2, TATDN2, TBATA, TBC1D12, TBC1D2, TBC1D26, TBC1D28, TBC1D30, TBC1D5, TBL1X, TBL1XR1, TBL1Y, TBL2, TBL3, TCEA1, TCEAL1, TCEAL3, TCEAL5, TCEAL6, TCERG1, TCF25, TCIM, TCOF1, TCP1, TDRP, TEAD1, TEAD2, TEAD3, TEAD4, TEFM, TENM2, TENT4B, TES, TEX10, TEX2, TFAM, TFE3, TFIP11, THAP1, THAP9, THOC1, THOC3, THRAP3, THSD4, THUMPD1, THUMPD2, TIA1, TIAL1, TIAM1, TIAM2, TIGAR, TIGD5, TIGD7, TIMP4, TINF2, TJP1, TJP2, TKT, TLE1, TLE3, TLN1, TLN2, TMA7, TMC5, TMEM132A, TMEM200B, TMEM207, TMEM214, TMEM245, TMF1, TMPO, TMSB10, TMSB4X, TNK1, TNRC18, TNRC6A, TNRC6B, TNS3, TOP1, TOP1MT, TOP2A, TOP2B, TOPAZ1, TOPBP1, TP53, TP53BP1, TP53I11, TP63, TPD52L1, TPD52L2, TPI1, TPM1, TPM2, TPM3, TPM4, TPP2, TPR, TPT1, TPX2, TRABD2A, TRAF3, TRAF7, TRAK2, TRANK1, TRAPPC5, TRIM16, TRIM21, TRIM25, TRIM29, TRIM34, TRIM48, TRIM7, TRIM71, TRIOBP, TRIP11, TRIP12, TRIP6, TRIR, TRMT10C, TRMT1L, TRMT6, TRPA1, TRPM6, TRPM7, TRRAP, TSC2, TSEN34, TSPYL5, TSR1, TTC7B, TTF1, TTK, TTN, TUBA1A, TUBA1B, TUBA1C, TUBA3C, TUBA3E, TUBA4A, TUBAL3, TUBB, TUBB4A, TUBB4B, TUBGCP4, TUFM, TULP4, TXN, TXNDC5, TXNRD1, TYW1, TYW1B, U2AF1, U2AF2, U2SURP, UACA, UBA1, UBA2, UBA3, UBA52, UBAP2L, UBB, UBC, UBE2C, UBE2K, UBL5, UBN1, UBN2, UBR3, UBXN2B, UBXN4, UBXN6, UGGT2, UHRF1, UIMC1, UNC13B, UPF2, UQCRC2, URB1, URGCP, URI1, USO1, USP11, USP15, USP20, USP3, USP39, USP54, USP6NL, USP7, USP8, UTP11, UTP14A, UTP14C, UTP3, UTRN, VAPA, VAPB, VASH1, VASP, VCAN, VCP, VCPIP1, VCX, VCX2, VCX3A, VDAC1, VDAC2, VEZT, VIM, VPS13A, VPS13B, VPS13C, VPS45, VPS4A, VRK1, VRK2, WAC, WAPL, WASHC4, WBP11, WBP4, WDHD1, WDR11, WDR12, WDR24, WDR25, WDR36, WDR43, WDR5, WDR70, WDR74, WDR82, WDR87, WDR89, WIPF2, WIPI1, WIZ, WNK4, WNT9B, XDH, XPNPEP1, XRCC5, XRCC6, XRN2, YKT6, YLPM1, YTHDC2, YWHAB, YWHAE, YWHAG, YWHAH, YWHAQ, YWHAZ, YY1, YY2, ZBED11, ZBED6, ZBTB2, ZBTB35, ZBTB38, ZBTB42, ZBTB49, ZBTB7B, ZC3H11A, ZC3H13, ZC3H14, ZC3H18, ZC3H8, ZC3HAV1, ZDBF2, ZDHHC17, ZDHHC5, ZDHHC8, ZFP64, ZFP91, ZGPAT, ZHX3, ZKSCAN3, ZMIZ1, ZMIZ2, ZMYM3, ZMYM4, ZNF106, ZNF121, ZNF133, ZNF143, ZNF148, ZNF211, ZNF232, ZNF24, ZNF280C, ZNF318, ZNF319, ZNF326, ZNF337, ZNF394, ZNF414, ZNF436, ZNF442, ZNF45, ZNF462, ZNF469, ZNF483, ZNF484, ZNF507, ZNF512, ZNF512B, ZNF513, ZNF518A, ZNF518B, ZNF532, ZNF551, ZNF560, ZNF594, ZNF598, ZNF618, ZNF644, ZNF670, ZNF703, ZNF707, ZNF749, ZNF780A, ZNF792, ZNF8, ZNF804B, ZNF81, ZNF821, ZNF843, ZNF846, ZNHIT6, ZRANB2, ZRANB3, ZSCAN21, ZSCAN32, ZYX
